Source: Rummagene, which extracts columns of genes from supplementary tables. Genes are given as human symbols even where the study used another organism, and not in the table's order.

Genes (9): OR2F2, CENPL, UBASH3A, SMAD5, MIF4GD, RNF214, EDF1, MILR1, TNFSF13B
Column: v1.xml-Table_4-Gene

Paper: PMC6133321
